Paper: PMC11241780
Source: Rummagene, which extracts columns of genes from supplementary tables. Genes are given as human symbols even where the study used another organism, and not in the table's order.

Column: 12967_2024_Article_5478.nxml-Table_2-Nearest_gene
Genes (12): ZPR1, MLXIPL, EXOC3L4, APOBR, LPL, MON1A, FTO, FAIM2, OCA2, LOC124905962, GCKR, GGT1

Column: 12967_2024_5478_MOESM8_ESM.xlsx-Sheet_1-Unnamed_4
Genes (70): ANGPTL4, PDE4C, NUP160, GGT1, ANKK1, FADS2, ADARB1, HSD17B12, TCF4, CRTAC1, AGBL4, EXOC3L4, GNAT2, STAG1, UNC79, RGS12, LRFN2, RAD52, NFAT5, FAIM2, ATP2A2, LPL, PATJ, RMC1, CSMD2, TFAP2B, KCNH2, KMT2A, GTF2I, CPNE4, FTO, ADGRB2, PURG, MACF1, GALNT2, ZNF827, SOS2, VPS11, MCTP1, PRKN, MICAL3, ADCY3, ZPR1, MLXIPL, MON1A, MPP3, MAP3K3, GIPR, ANKRD28, SKAP1, MLLT10, HNF1A, NRXN3, MAML3, LOC124905962, MARK3, AFF3, TMEM219, SLC39A8, APOBR, DOCK7, NSUN3, POC5, LINGO2, ETV5, CD276, BPTF, MTCL2, ARPP21, GCKR

Column: 12967_2024_5478_MOESM12_ESM.docx-0-Table_S7_Summary_of_conditionally_independent_SNPs_in_the_MASLD_case-control_analysis_among_male_participants_4
Genes (16): GGT1, ZPR1, ZBTB7C, CPNE4, MICAL3, DOCK7, BPTF, FTO, EXOC3L4, LPL, FAIM2, TMEM219, PRKN, MC4R, TRIB1, SEMA3F
